Paper: PMC8323302
Gene lists read by software from the paper's tables and supplementary files (Rummagene). Names were converted to human gene symbols, whatever the organism studied; row order is not kept.

Column: 13148_2021_1134_MOESM1_ESM.docx-0-Gene_ID
Caption: gender-matched, as well as DMRs with a fold change below 2. This resulted in 3**1**  Additional file 1. Table S1. Lists of potentially up- and downregulated genes based on methylation status and TSS/GB overlap TSS: promotor, GB: Gene body. ↑: hypermethylated in ACD/MPV samples, ↓: hypomethylated in ACD/MPV samples
Genes (78): PDE11A, HOXB6, BAIAP2, PRDM16, DHRS3, PRCD, CIRBP, FAM110A, TENM4, ADAMTS17, TIMP3, C6orf132, RIMBP2, ABCC2, TIE1, NOTCH1, SART1, RECQL5, MIDN, PTBP1, CCDC40, GATA2, TGFB1, SIPA1, ERICH1, HOXB3, PRKAR1B, CYGB, CACNA1H, PRKCZ, NFIC, HOXA3, RERE, AMZ1, CSNK1D, DENND3, MNMIP1, PKNOX2, RPTOR, COL23A1, ADGRD1, SOCS3, SPTB, ARRB1, PEBP4, PCGF3, RAD51B, KDM6B, TMTC2, CHMP1A, IRF8, SEC16A, KRTAP10-3, COL4A2, BAZ2A, MRPS9, CROCC, CBX4, TAOK2, EVA1B, GEMIN4, SYN3, CHST15, RAB12, CCDC97, SNX33, KIFC3, EHMT1, SEPTIN9, KATNAL2, LRFN5, TBC1D1, VAC14, SLC16A3, ADAMTSL4, RXRA, HOXD3, NXN

Column: 13148_2021_1134_MOESM1_ESM.docx-1-Gene_ID
Genes (35): ADAMTS2, TULP4, TSPEAR, ADARB2, PIGQ, PCBP3, INPP5E, IL1A, CCDC6, PRR21, MFSD8, AK1, PLEC, GALNT15, CCDC47, ARMH3, DLGAP2, SUGCT, ERICH1, TOLLIP, DPEP1, PTPRN2, LSG1, PTH2R, MUC5AC, PDE11A, SMYD3, DIP2C, TTC34, POLRMT, LBX2, CYP2E1, RBFOX1, ZNF835, KLHDC4
